Paper: PMC6521941
Gene lists read by software from the paper's tables and supplementary files (Rummagene). Names were converted to human gene symbols, whatever the organism studied; row order is not kept.

Column: ijo-54-06-1907.nxml--Gene_symbol
Caption: its function in human cells. The samples were then subjected to mass spectrometric analysis (**Table II**)  Mass spectrometry resultsFAM212BPAK4HSPA4YTHDF2EMDHSPA1B HSPA1AHSPA8HSPH1MYO5ACUL3ACADM
Genes (10): ACADM, CUL3, EMD, HSPA4, HSPA8, HSPH1, INKA2, MYO5A, PAK4, YTHDF2
